Paper: PMC5787421
Source: Rummagene, which extracts columns of genes from supplementary tables. Genes are given as human symbols even where the study used another organism, and not in the table's order.

Column: oncotarget-09-1091-s006.docx-0-Paclitaxel_Predictor_9
Caption: The lists of the final biomarkers of these drug predictors were provided in the **Supplementary Table 5**
Genes (47): ABCB1, AGR2, AKR7A3, ANG, ATF1, ATP6V0C, CACNG2, CALML4, CAPN9, CCL15, CDH17, DTNA, DUSP8, ELAVL1, EMG1, FAM13A, FGFR2, GPR35, HEATR1, HNF1A, HNRNPC, IARS1, KCNC1, LARGE1, LDHB, MUC3B, MYO1A, NOC3L, NOL3, NRXN3, OGA, OSBPL2, PAQR4, PDPK1, PLEKHA6, PTPRF, RAB26, RNASE4, SETX, SPSB3, SQLE, SYP, TFF3, TP53I11, TSC2, USH1C, VIPR1

Column: oncotarget-09-1091-s006.docx-0-Paclitaxel_Predictor_10
Caption: The lists of the final biomarkers of these drug predictors were provided in the **Supplementary Table 5**
Genes (69): ABCB1, AGR2, AKR7A3, ANG, ATF1, ATP6V0C, BABAM2, CACNG2, CALML4, CAPN9, CCL15, CDH17, DDX28, DKK3, DTNA, DUSP2, DUSP3, DUSP8, ELAVL1, EMG1, FAM13A, FEZ2, FGFR2, GPR35, GRK2, HEATR1, HHAT, HNF1A, HNRNPC, HOXB2, IARS1, ITGA3, KCNC1, LARGE1, LDHB, MRPS2, MUC3B, MYC, MYO1A, NOC3L, NOL3, NOLC1, NPM3, NRXN3, OGA, OSBPL2, PAQR4, PDPK1, PLEKHA6, PTPRF, PUS1, RAB26, RMI1, RNASE4, SETX, SLC27A5, SPSB3, SQLE, SRPK1, SYP, TFF3, TFPI2, TP53I11, TRAP1, TSC2, TSFM, UGCG, USH1C, VIPR1
